Paper: PMC13664184
Gene lists read by software from the paper's tables and supplementary files (Rummagene). Names were converted to human gene symbols, whatever the organism studied; row order is not kept.

Column: v1.xml-Table_1-Genes
Genes (10): CCL20, FOS, GAPDH, IL1B, IL6, MAPK11, MAPK13, MMP3, NFKBIA, TNFAIP3
